Paper: PMC4300376
Gene lists read by software from the paper's tables and supplementary files (Rummagene). Names were converted to human gene symbols, whatever the organism studied; row order is not kept.

Column: jvms-76-1609.nxml--Gene
Caption: Taq II (Takara Bio Inc., Otsu, Japan). Primer sets for qRT-PCR are listed in **Table 1**  Table 1. Primer sets for quantitative RT-PCRNF-LNF-MMAP2TUBB2TUBB3TUBB4aGAPDH
Genes (5): NEFL, TUBB3, NEFM, GAPDH, MAP2
